Gene lists read by software from the paper's tables and supplementary files (Rummagene). Names were converted to human gene symbols, whatever the organism studied; row order is not kept.

Genes (13): NSD1, RB1, ERBB4, SMAD2, PHOX2B, CTLA4, SLC34A2, ZNF217, CREBBP, CASP8, IDH1, TP53, LATS2
Column: main.nxml-Table_2-Gene

Paper: PMC11407983
